Paper: PMC9902560
Source: Rummagene, which extracts columns of genes from supplementary tables. Genes are given as human symbols even where the study used another organism, and not in the table's order.

Column: 41598_2023_29369_MOESM1_ESM.docx-2-Variables; 41598_2023_29369_MOESM1_ESM.docx-3-Unnamed_0; 41598_2023_29369_MOESM1_ESM.docx-4-Serum_chemokines_pg_mL
Caption: vs. 45.4 pg/mL (37.7–63.7); p = 0.008 compared to controls (Fig. 3) (Supplementary Table **S1**)  Supplementary Tables
Genes (8): CX3CL1, CCL22, CCL7, CXCL10, CCL5, CCL4, CCL2, CCL3
